Paper: PMC8512722
Gene lists read by software from the paper's tables and supplementary files (Rummagene). Names were converted to human gene symbols, whatever the organism studied; row order is not kept.

Column: molecules-26-05968.nxml--CD
Caption: In total, 69 VOCs were identified, accounting for 86.18–90.29% of the total VOCs content (**Table 1**)  Volatile organic compounds (VOCs) composition (%) of S. romana and S. montana obtained by HS-SPME/GC-MS with DVB/CAR/PDMS fiberC1C2C3C4C5C6C7C8C9C10C11C12C13C14C15C16C17C18C19C20C21C22C23C24C25C26C27C28C29C30C31C32C33C34C35C36C3786.18
Genes (20): C3, C5, C12orf57, C6, SUPT20H, MIEN1, CKLF, CD82, POLR3H, PLAC8, C7, C2, POLR3F, NUCLEOLIN, POLR3G, TBL1XR1, C9, BBS9, C4A, POLR3E
